Paper: PMC7935711
Gene lists read by software from the paper's tables and supplementary files (Rummagene). Names were converted to human gene symbols, whatever the organism studied; row order is not kept.

Column: 41436_2020_1021_MOESM1_ESM.xlsx-SuppTable1_Reported-Gene
Caption: These 2**1**  Supplementary Table 1 and 2
Genes (60): HNRNPH2, PGAP3, PYCR1, IFITM5, MTM1, PMM2, HNF1B, DNMT3A, FGFR2, ANKRD11, SLC52A3, YWHAG, SCN8A, EBF3, KMT2A, THOC6, COL2A1, TBCK, ERF, BCL11A, KAT6B, KCNT1, IDUA, STAMBP, FLNA, POLR1C, EDA, CTCF, CHD8, RORA, HDAC8, TBR1, PLP1, TUBB4A, CACNA1C, NF1, PTPN11, SIL1, UBE3A, NAA15, KCNQ3, TELO2, PIK3CA, CDKL5, THRA, WDR45, FOXG1, PPP1CB, SLC17A5, MECP2, HNF4A, PTEN, DDX3X, PCDH19, NAA10, STXBP1, C12orf57, NUP107, NSD1, FGFR3

Column: 41436_2020_1021_MOESM1_ESM.xlsx-SuppTable2_NotReported-Gene
Caption: These 2**1**  Supplementary Table 1 and 2
Genes (48): GCH1, FLNB, GFAP, FBN1, CHD8, HSF4, ZMIZ1, DMD, LZTR1, ZNF462, COL6A1, SCN4A, HRAS, IKBKG, EZH2, CASK, COL2A1, DEPDC5, SCN1A, CACNA1C, TBX22, TRPV4, ZBTB20, GLMN, RASA1, CRX, DYNC1H1, TSC2, ZIC3, COL4A3, EXT2, DHDDS, COL11A2, EDNRB, ALDH18A1, CDKL5, COL9A1, ADAR, SCN1B, CUL4B, KCNJ11, NF1, HNF1B, DMPK, NEK1, TPM2, PPM1D, PTPN11
